Paper: PMC12190956
Gene lists read by software from the paper's tables and supplementary files (Rummagene). Names were converted to human gene symbols, whatever the organism studied; row order is not kept.

Column: cells-14-00872.nxml-Table_1-Human
Genes (14): ARID5B, ARID5A, KDM5C, ARID1A, ARID2, ARID3A, JARID2, ARID3C, ARID4A, KDM5B, ARID1B, ARID4B, KDM5D, ARID3B
